Source: Rummagene, which extracts columns of genes from supplementary tables. Genes are given as human symbols even where the study used another organism, and not in the table's order.

Genes (5): ABCC6, CBS, COL3A1, FBN1, HBB
Column: nihms-1707777.nxml--Gene
Caption: manifest with ischemic stroke and can lead to vascular cognitive impairment are represented in **Table 2**  Mendelian conditions that may manifest with ischemic stroke and can lead to vascular cognitive impairmentFBN1COL3A1ABCC6CBSHBB

Paper: PMC8207829
